Source: Rummagene, which extracts columns of genes from supplementary tables. Genes are given as human symbols even where the study used another organism, and not in the table's order.

Genes (12): CD82, ST13, ST14, DENND2B, IL24, SDCBP, CADM1, CRYBG1, RECK, KLF6, ST7, MMP11
Column: NIHMS1541641-supplement-1541641_Sup_Tab1-17.xlsx-List_of_Supplementary_Tables-List_of_supplementary_tables
Caption: human lifespan, we used the SomaScan aptamer technology, capable of quantifying thousands of proteins (**Supplementary Tables 1**)

Genes (1219): F2, HSPB1, TNFSF18, CA10, IFNL2, MFGE8, MAP2K3, KLRF1, PPID, IL13RA1, IL3, DNAJB1, IL22RA1, KAT6A, LEPR, MAPK12, TGFB3, STK16, TNFSF4, HNRNPAB, GRN, CNTN5, MAPK9, CD209, MSN, KDR, VWF, RPS6KA3, IFNB1, VIP, IL17B, ELANE, TSLP, MFRP, FLRT1, IGFBP7, PLAT, MAPK13, SPP1, PGK1, TNFRSF11B, SET, C1QBP, IGFBP1, CA4, CXCL9, PRSS1, SPTAN1, PSMA6, MAPK8, SERPINC1, APCS, BMP10, F7, RPS7, CLEC1B, TNFSF11, EPHA5, FST, CD163, SERPINA5, APOB, HP, CTSB, CCL13, TNFRSF13C, TGFB2, NTRK3, LTBP4, FGFR3, HAAO, IL13, IL17RA, IGFBP2, BCL2L1, HIBADH, FRZB, BTC, ACVR1B, TBK1, CCL23, DKK4, PA2G4, IL1RAPL2, FGF2, CRLF2, TPM1, PROK1, CBX5, SLPI, HINT1, DSC3, IL36A, IL37, ADAMTS4, FGF7, LTA, KLK12, CNTN2, PCSK7, PLAU, PDE1A, CCNB1, CD48, SMAD2, WFIKKN2, MBL2, IGFBP6, CXCL10, ANG, CSF1R, DSCAM, IL1RN, HAMP, AK1, BMP1, PDE4D, MST1, RGMB, CRK, LCMT1, CD27, FGFR4, CD274, TYMS, SERPINF2, PLXNB2, GPC3, CAST, ANGPT1, BCL2L2, TNFRSF4, AIF1, SEZ6L2, EPHA1, C7, REG1A, COL18A1, IFNG, TNF, UNC5C, CDON, ICOS, FCAR, MMP16, DSG1, IL22, BMPR2, TLR4, CTSF, CD86, VAV1, CHST15, VEGFC, PIK3CG, CTSG, AMIGO2, SOD1, AIMP1, KNG1, TPM2, HMGB1, IL1B, PRKCB, TNFRSF6B, CAT, KEAP1, VEGFD, BIRC3, CFD, GSTP1, CD40LG, IFNGR1, ENTPD5, BMPR1A, YWHAB, TIMP2, GPC6, IL10RB, IGF1, IL18BP, FCER2, FUT5, MICB, OLR1, KLK13, CA6, FABP1, SIGLEC14, PROS1, SUMO3, PCSK9, S100A4, GFRA1, ICAM5, CD80, INSR, PLA2G5, FCGR2B, LYVE1, EPHA2, COLEC12, KRAS, CDKN1B, EFNA5, RXFP1, GDF2, EPO, BCL2, ESR1, MMP3, IDE, EPHB6, YWHAZ, KLRK1, RGMA, AREG, IL20, GZMB, RET, WNK3, BCAR3, C9, IL18R1, PON1, EIF4EBP2, IDUA, GZMA, RARRES2, GHR, JAML, TNFAIP6, CSF2, FGF12, NRXN1, CXCL12, FER, CFB, KPNA2, IFNL1, TNFSF13B, CAMK1, LTBR, CCN2, EFEMP1, GCG, NTRK2, HK1, MAPK3, IMPDH2, LY9, SEMA3A, OLFM4, NME1, CHST2, BRF1, ADSL, LEP, S100A6, CDH2, MMP1, PPIB, ERP29, CCL27, PIGR, CCL14, ATP5F1B, ENTPD3, FGF20, CCL18, GCKR, KLK7, RPSA, BPI, POR, FGF8, TNFRSF10A, NR1D1, BID, RSPO2, PLA2G10, SNAP25, IFNA7, UFC1, FGF16, SBDS, SLAMF7, IL2RA, AGR2, MSR1, KREMEN2, CCL2, AKR1A1, ABL2, ARID3A, PROC, SCT, PSME3, PSME1, CEBPB, HRG, PRL, CNTN4, AURKB, ING1, H1-2, FGR, ADCYAP1, PDE2A, C6, RAC1, IL18RAP, GREM1, PRKCI, MMP13, CASP2, JAG2, SOST, IL5, CCL20, MDH1, ANGPTL3, EIF4H, FTCD, LRRTM1, CXCL13, NXPH1, CA1, CTSD, PPBP, VEGFA, STAB2, LGALS2, CNTN1, EEF1B2, HSPD1, SIGLEC7, ARG1, RBP4, CD36, STAT3, CRIPTO, SPOCK2, SORCS2, DDR1, LSAMP, CAMK1D, MSTN, ENTPD1, PIANP, FCN3, SERPING1, CALR, NRP1, PDGFC, PSMA1, PDPK1, CNTF, LRRTM3, FYN, IGF2R, PDXK, GP1BA, YWHAE, TNFRSF21, DYNLRB1, TNFRSF8, HIF1A, SERPINA1, SRC, DPT, BST1, ENPP7, EFNB2, CFH, NCR1, KIF23, ADGRE2, FLRT3, TNC, CD109, TK1, ARPP19, RAC3, TNFSF9, CSF3, IL36B, AGRP, CCN6, PEX5, RB1, HSP90AB1, PRSS2, DIABLO, WIF1, STUB1, CSRP3, SLITRK1, ADAMTS1, MAP2K1, PDE5A, KLK8, CCL1, CCL3L1, LIFR, WNT7A, CLU, EFNA2, FABP3, CA9, CAMKK1, RNASEH1, CD47, GDF15, NME2, BGLAP, ISG15, IL5RA, SFRP1, CA2, ASGR1, YWHAQ, SIGLEC9, EFNA3, PLCG1, SERPINE2, CDH15, TACSTD2, BIRC5, SPARC, CNDP2, MAPKAPK3, GHRL, SPINT2, PRLR, SHC1, TPM4, MATK, FCGR2A, PGF, PPIA, C3, XRCC6, CTSV, TNFRSF10D, BCL6, PES1, AGT, CFC1, SELE, UFM1, FAM107A, EDA2R, CPE, PTPN11, ACAN, IGFBP5, PRTN3, RPS3A, CCL28, CSF3R, S100A9, F10, PIAS4, IGFBP4, NTF4, EREG, LTF, DNAJC19, NRG1, REN, MB, CLEC11A, MATN2, HAT1, LRRK2, GZMH, COTL1, OMD, CSF1, SERPINA10, H2AZ1, COMMD7, TG, ICOSLG, A2M, BIRC7, PDGFRA, LRP1, CCL19, PRSS22, IL7R, PDK1, ECE1, F9, PRSS27, ULBP3, PLA2G2E, FGF6, ARSA, MIA, CXCL11, SERPINA6, GPC5, DKK3, CD93, APOA1, IL16, ALB, XCL1, BGN, CHKB, CLIC1, CTSC, AKR7A2, NID2, PRKCA, PARK7, CXCL6, HMGCR, TFF1, LYN, SPARCL1, RSPO3, CAMK2B, CAMK2D, LGALS3, CNTFR, JAK2, TPSB2, SHBG, PTN, CTSZ, NTF3, LCORL, LGALS3BP, TNFSF15, ERBB2, IL1A, CST7, EFNA4, EPB41, KIRREL3, CADM1, SKP1, GFRA2, BMP7, HEMK2, SCARF2, LGMN, CDH3, NACA, ANXA6, NOTCH1, FAM3D, KLK3, NAPA, SECTM1, STK17B, PAFAH1B2, CAPG, FCGR3B, GNS, NPPB, LRP8, OPCML, P4HB, JAG1, C2, PGD, TFPI, CCDC80, HCK, EIF4G2, METAP2, CTSE, PDCD1LG2, IL9, RAD51, PDXP, GP6, ALDOA, KLK4, LYPD3, IL4, GRK2, PSPN, DBNL, ERBB4, PRDX6, MRC2, METAP1, CXCL1, MMP2, PRKACA, ICAM1, MMP8, CLC, HTRA2, IL17RC, ERAP1, JUN, COLEC11, CTSS, PF4, ICAM3, TMPRSS15, SGTA, LIN7B, THBS4, PRKCZ, PTGS2, PLA2G2A, DUSP3, SIRT2, PRDX1, SFN, CMPK1, H2AC25, PGM1, PRSS3, CCN4, EIF4A3, CD59, THBS2, CASP3, INHBA, PDGFA, PKM, ROBO2, CHGA, ISLR2, LPO, REG4, ESM1, LGALS7, CAMK2A, PGLYRP1, IL17RD, ROBO3, CXCL8, VTN, MPL, SLAMF6, ESD, CCL4L1, IL11, HK2, GSN, FABP5, LMNB1, TGM3, LILRB2, AGER, CD83, NCK1, GRP, GPI, SERPINF1, LGALS9, HNRNPA2B1, MRC1, MYBPC1, PTK6, TNFSF12, IL17A, FGF17, EPS15L1, NAGK, BCL2A1, CKM, IL22RA2, MASP1, CCL17, IL2RG, EDAR, ADAMTS5, RPS27A, EGF, CCL5, IL17D, TNFRSF19, CFL1, ACE2, TIMP1, PPIE, PAK6, APOM, SIRPA, BCAN, CXCL5, IL27RA, TNNI2, NPPA, NTRK1, POMC, RBM39, PDE7A, MAPKAPK2, PDE11A, S100A7, LRP1B, PLK1, AZU1, ANXA1, COL23A1, IL36R, TGFBR3, CST5, TGFB1, EPHB4, GPNMB, DYRK3, BAD, DCN, AKT2, GAPDH, CKAP2, PIM1, HNRNPK, STC1, FGF9, SCARF1, SCGB2A1, RSPO4, PDE3A, DDC, STAT6, ANXA2, IGF1R, KLK14, TYK2, CD200, IL6, ENO1, SH2D1A, TP53, CD63, CDC37, UCHL1, RASA1, PI3, ZAP70, NRXN3, CDC42BPB, MMP17, CDH5, NOTCH2, FLT3LG, EGFR, NR3C1, FGG, TPO, ESAM, FASLG, UBC, SMPDL3A, GDF11, TGFBI, SYNCRIP, KLK6, KYNU, KRT18, CST6, CDH1, EIF5A, PLXNC1, ANXA5, CCL21, ANGPT4, C5, CCL26, RPS3, CST2, MCL1, CTSH, CYCS, CD200R1, ENO2, CKB, NOTCH3, DLL1, VSIR, GSTA3, NTN4, SST, FCRL3, CCL8, LILRB1, BOC, IBSP, SEMA6A, ENG, HSD17B10, IL10, CDH12, PTPN2, AMH, TNFRSF1B, IGFBP3, ETHE1, SCARB2, ADM, MYC, CD177, FN1, IL33R, PLA2G1B, PDGFRB, SPHK2, USP25, CPNE1, MAP2K2, LBP, F3, IL15RA, NID1, HJV, IL12RB1, IL20RA, GDI2, SLC25A18, SNRPF, PTPN6, TNFRSF11A, ACVRL1, UBE2G2, VCAM1, PPIF, EPHA3, MMEL1, HSPA1A, ALCAM, MPO, SOD3, TNFRSF12A, DDX19B, ICAM2, SMAD3, PTHLH, IL7, PTEN, PAK3, FGF10, FCN1, PSMD7, ULBP2, SERPINE1, NTN1, JAM3, BMX, LTA4H, MAPKAPK5, UBE2L3, CD38, NRG4, IL19, PLG, MAPK11, PRKCQ, CCL3, PRKCG, PAPPA, KIR2DL4, APOE, DDR2, CX3CL1, FSTL3, LRIG3, IFNA10, LUM, IL34, STAT1, NEGR1, ZNRF3, CHEK2, FAM3B, WFIKKN1, KLK11, ADAM9, IL12RB2, CST4, OAS1, DSC2, MMP12, CD33, FGFR1, SELP, MICA, IL1R2, GDNF, RNF43, AHSG, CHL1, F11, DCTN2, S100A12, TNFRSF10B, IL3RA, HHLA2, MMP9, MATN3, IL2, EIF5, KLK5, MET, IDS, UNC5D, EPOR, CCL16, ADAM12, HSPA8, SERPIND1, PDGFB, CCL11, FGF18, TNNT2, NGF, MAPT, PLAUR, FLRT2, CD55, AMN, CRTAM, CDH6, KPNB1, IL1RAP, MAP2K4, SNCA, IFNA2, BSG, ANP32B, BMP6, GDF5, GH1, BTK, CSK, STIP1, HPGD, THPO, IMPDH1, GNLY, TFF2, PDIA3, ACP1, BDNF, FCGR1A, CD22, CXCL16, GOT1, HMOX2, RTN4R, ABL1, NMT1, NAAA, NLGN4X, FOLH1, TNFRSF13B, BCAM, FAP, KLKB1, F5, PRKCD, TFF3, SLITRK5, ULBP1, YES1, CCL7, PTPN1, NANOG, ASAH2, SFTPD, HSD17B1, SEMA5A, ANK2, CD226, BMPER, UBB, MDK, CDNF, IRF1, C1R, SIGLEC1, FGFR2, IFNGR2, ARTN, LY86, DYNLL1, GPT, IL4R, TOP1, IL17F, CST1, MBD4, HS6ST1, APOL1, CRELD1, LDHB, SIGLEC6, H2BC21, DPP7, CTF1, TGFBR2, CCL25, GFRA3, CA7, GPD1, CHRDL1, CRISP3, TNFRSF17, IL17RB, PDE9A, ATP5PO, ITIH4, PLA2G7, LCN2, LDLR, CTSA, EFNB1, FLT4, TEK, ARSB, ANGPT2, PCNA, LCK, CA3, TAGLN2, TKT, CASP10, L1CAM, MIF, EFNB3, CD5L, GDF9, SSRP1, LGALS8, HPX, ADAMTS13, CNDP1, CD244, UBE2N, LAG3, MST1R, DCTPP1, SMOC1, LRPAP1, RETN, DLL4, CD4, PSMA2, PTK2, CD207, PGAM1, PFDN5, NBL1, SERPINA4, CFP, PECAM1, CPB2, SEMA6B, SOD2, SERPINA3, PEBP1, CA13, FSTL1, PAK5, IL24, CRP, IL1R1, FLT3, MEPE, FGF23, POSTN, CD300C, CCL24, AURKA, MAPK14, TNFRSF9, SELL, THBS1, HGFAC, IL6R, APOD, RAN, INS, CLEC7A, TYRO3, FGF1, KIT, ANGPTL4, COL8A1, SPON1, SEMA3E, TNFSF8, ROR1, GFAP, IL10RA, PPP3R1, SPOCK1, CADM3, TNNI3, ERBB3, FAM107B, ECM1, FAS, FUT3, CYP3A4, H3C1, HAVCR2, CSNK2A1, RPS6KA5, JAM2, HDGFL2, EPHB2, SPINT1, NCAM1, IL23R, CCL15, ADAMTS15, LAYN, CST3, TBP, DKKL1, TNFRSF14, AIP, EHMT2, MMP14, VTA1, FGF19, HIPK3, IL6ST, CHIT1, PTH, GAS1, FETUB, TPSG1, MMP7, PYY, NOG, EDA, TIMP3, HDAC8, NAMPT, FCN2, AFM, SPHK1, KIR3DS1, UBE2I, TPT1, ACY1, EPHA10, DHH, MDM2, MMP10, TEC, KIR3DL2, MSLN, TIE1, IFNAR1, HMGN1, TF, CHEK1, PPY, MUC1, SHH, OSM, CD70, PRDX5, NCR2, CFI, SNX4, NUDCD3, ACP5, DKK1, CRYZL1, TPI1, FGF4, DAPK2, SAA1, CLEC4M, LYZ, ADGRG5, TXNDC12, CHI3L1, CFHR5, APP, HBEGF, STX1A, TLR2, LMAN2, CHST6, OCIAD1, NSFL1C, MED1, ADIPOQ, LGALS4, IL25, XPNPEP1, MAPK1, TNFSF14, NRCAM, NCR3, CMA1, PPA1, HAPLN1, B2M, RELT, TNFRSF1A, GRB2, CD84, FGF5, CCL22, HGF, AFP, GPC2, SERPINA7, CTLA4, GRAP2, TNFRSF18
Column: NIHMS1541641-supplement-1541641_Sup_Tab1-17.xlsx-ST2_Nomenclature_1_305_proteins-Unnamed_7; NIHMS1541641-supplement-1541641_Sup_Tab1-17.xlsx-ST3_CVs_1_305_proteins-ST3_Between_and_within_experiments_coefficients_of_variation_CV_for_1_305_proteins_measured_using_the_SOMAscan_assay; NIHMS1541641-supplement-1541641_Sup_Tab1-17.xlsx-ST3_CVs_1_305_proteins-Unnamed_8
Caption: human lifespan, we used the SomaScan aptamer technology, capable of quantifying thousands of proteins (**Supplementary Tables 1**)

Paper: PMC7062043
